Paper: PMC11863425
Source: Rummagene, which extracts columns of genes from supplementary tables. Genes are given as human symbols even where the study used another organism, and not in the table's order.

Column: 12967_2025_Article_6250.nxml-Table_2-VATmarkers
Genes (13): CCL2 CCL5 CXCL10 IL10 IL13 IL17A IL1RN IL2 IL4 IL5 IL6 IL7 IL9

Column: 12967_2025_Article_6250.nxml-Table_3-VAT_markers
Genes (16): BMAL1 CCL2 CCL5 CLOCK CXCL10 IL10 IL13 IL17A IL1RN IL2 IL4 IL5 IL6 IL7 IL9 PER1
